Paper: PMC12758178 (part 2 of 2)
Gene lists read by software from the paper's tables and supplementary files (Rummagene). Names were converted to human gene symbols, whatever the organism studied; row order is not kept.

Column: KAUP_A_2576613_SM9712.xlsx-F-Table_S1F_Lysosomal_protein_level_changes_relative_to_whole-cell_protein_level_changes
Genes (28): AP1G1, ARFGEF3, GBA1, PIP4P1, LAMTOR2, ACSL4, LAMTOR1, APOE, LAMP2, AP1S1, YIF1B, TMED5, TSPAN3, GALNT2, IRGM, ELAPOR2, SLC36A1, IGSF8, ABCB6, VPS45, LGALS3BP, RAB14, ACBD3, SACM1L, YIPF4, SPNS1, SCARB2, CD63

Column: KAUP_A_2576613_SM9709.xlsx-A-Unnamed_1
Genes (896): VAPB, AGRN, SEC61B, EFTUD2, CAPZA2, NDUFA5, EPRS1, DSTN, RPL12, RBM3, CCT5, GET4, DDOST, ADRM1, PPFIA2, MYL1, HNRNPA1, RPL18A, NDUFA10, DLAT, RAB21, DNAJB6, FAR1, MAP9, ETFB, ACTG1, SSB, TOMM22, PFDN2, RHEB, H2BC3, SNRPF, U2AF1, NUP35, SNX6, PPP1CA, STIP1, ERP44, HSPD1, TMC3, NUP85, EEF1E1, EIF3C, PSMD6, IMPACT, SMIM20, BAG2, SFXN1, VBP1, HDAC6, NDUFAF3, BCKDK, ALDH9A1, RPL35A, HNRNPA0, SUB1, MCM5, MYH9, RACK1, RPL9, SLIRP, IVNS1ABP, MTREX, DECR1, ARPC1B, CHPF, SDHA, CYTH3, CHCHD3, PPP2R1A, LGALS1, TFAM, RTRAF, LOXL2, FLNA, PFDN6, ZBTB14, HSPH1, GNAO1, OPA1, HNRNPL, FKBP1A, DPYSL3, MATR3, FBL, PKM, MARCHF5, SMC3, NUDT21, MRPS22, SIRT5, TMEM126A, ACADS, HSPA14, PHGDH, EWSR1, H1-0, PDHA1, TM9SF3, HNRNPC, SFXN3, POLDIP3, VDAC2, CSNK2B, DDX1, HK2, NUP133, NDUFA2, GOSR2, CNOT2, CAPZA1, MIOS, SRPRB, HSD17B4, H2BC14, PSMC4, OS9, SHMT2, PSMD2, VGF, TCF20, TMED4, VAT1, CCDC154, CFL1, IMMT, FRMD4A, RPS9, ATP5F1D, SRSF7, ACADL, HADHA, NCLN, ALDH18A1, DYNLRB1, COA3, SNW1, UCHL1, HAX1, RPRD2, RPLP0, LUC7L2, EIF4G2, IDH2, CPEB4, AFG3L2, RDH11, CACYBP, RCN2, COL4A2, FGD3, SLC25A3, FBN1, RHOA, NDUFS2, VPS16, DDX3X, CAPZB, POLR1C, PSMD9, ATP5PD, PCBP1, NUP107, MTCH2, RBBP7, RPL31, CHCHD6, FAS, AIFM1, TDRKH, HNRNPA3, FARSA, MCM4, YARS2, RPS4X, PAPOLG, RPS8, OGDH, RPL38, SLC25A4, POLDIP2, SLIT2, RAB18, TECTA, EIF2S1, ENO1, TUBB4A, ADSL, RAB11A, HNRNPF, SEH1L, AP2B1, HNRNPA2B1, WASF2, TMED2, DHX36, NUP43, DNAJA2, HYOU1, GRN, ZFR, RAB3C, TPI1, NDUFS7, NDUFA6, ACTBL2, EEF1B2, UBTF, MTHFD2, SELENOK, PIGS, SKP1, BCLAF1, CEP85, GCH1, H2BC7, RPS16, PSMG3, AIMP1, COLGALT1, CKAP4, AP2M1, GART, GOLGA5, ETFA, SLC38A2, CRIP2, PSMD14, ARPC2, EIF3D, MYH10, EEF1A1, ZNF706, DDX17, PSMC5, EIF3M, DCAKD, PRMT8, VTI1B, SRM, SEC23B, TRIM32, PCBP3, SNRPB, STT3A, EIF3E, TUBGCP4, DDX3Y, TMEM192, HNRNPH1, CETN3, CPSF6, ELAVL2, SLC3A2, NONO, NDUFAF4, NUCLEOLIN, GALK1, DYNC1LI1, PSPH, RCC2, ATP5PO, RPL14, MYL6, TIMM23, RPS3A, DAP3, EIF4A1, KHSRP, TERB1, HDAC10, ACTL6A, H2AZ2, COX4I1, SNRPD1, MAP1B, TFRC, TMED10, TOP2A, TSLIG3B, RUVBL1, UQCRC2, NARS1, EEF1G, SNRPG, ENY2, ATP6V1A, SNRPC, LTBP3, FARSB, RPS11, ACTR3, MLLT11, SCN2A, RPS27, PCDHB14, TUBB2B, ARPC3, DNAJB11, NID1, PABPC1, MAIP1, RYR3, SMARCC1, NCKAP1, HSP90AA1, PSMD3, HSP90AB1, CNBP, H3-3A, SLC25A5, TUBB4B, UBL4A, TUBA1B, SYN2, RAB1A, TUBG1, DYNC1LI2, SNRPD2, ALDH3A2, ADPRH, HADHB, KCTD10, KPNA3, LMNA, SF3B6, RPS3, HDAC1, P4HA1, GIGYF2, COPZ1, ACTN1, SLC2A3, RPL37A, MPST, YME1L1, UBAP2L, CAMK2D, LSM12, SNRNP40, RPS25, CSRP1, BUB3, DRG1, HNRNPUL2, SYNGR3, TRIM28, EIF3G, CRIP1, EIF1AX, UPF1, FUS, RPL7, G3BP1, SDHB, UBE2N, EIF4B, FAF2, INA, P4HB, WTAP, CTH, TOMM40, RAB35, RPS15, MCM2, PWP1, SYT1, TIMM9, RBFOX2, RPS20, PCMT1, DHX9, SEC23A, NAP1L1, HNRNPAB, SRSF3, GSTP1, ARF5, NUDT5, RPL30, H2BC26, PCBP2, ILF3, RPS29, GAA, PFN1, TUFM, RPS7, NDUFS6, TSG101, RAE1, PSMA1, RPLP2, SRSF2, SF3A3, MVB12A, H2AX, RAB1B, TXLNG, PPIL1, RTCB, PHF5A, UBE2G2, MCCC2, TUBB, ACTB, EIF3H, RAB7A, RAN, VCP, ELAVL1, DNAJB9, PPIA, ARID4B, RPL23A, YTHDF2, SCAMP1, SPTAN1, ATP5PB, EMB, SF3B3, HIGD1A, VPS26A, PAICS, NACA, TP53, LDHA, RAB2A, TIMM29, CCZ1, STRAP, NDUFA9, H2BC12, PDIA3, CAPRIN1, SNRPA1, DNAH2, DARS1, GAP43, DHX15, MCRIP1, NUP93, KARS1, SNRPE, ACTR2, BDH1, SEC61A2, SMU1, XRN2, NEDD1, PLA2G2E, PSMA3, PFKP, SQSTM1, PCK2, SOCS7, H1-3, CCDC92, SEC22B, PDIA6, RARS1, NDUFC2, PHB1, YWHAE, FYCO1, SF1, GAPDH, SNRPA, PSMD11, SPOCK2, NDUFA12, DPYSL2, YLPM1, SUCLG1, OAT, H1-2, SCO2, PRDX2, ECHS1, HINT1, RBM14, LGALS3BP, PIP4P2, SLC25A22, NDUFA7, HSPA9, PTBP1, ARCN1, NPTX1, PRPH, RPL10A, SNRPD3, HSPG2, SERBP1, HSPA8, RPS21, AUP1, DIS3L2, FDPS, MVP, ELP1, AP2A1, IDH3G, H4C1, EMD, NDUFA8, RPS10, TRA2A, PPIB, COPB1, TARDBP, UBA1, FIP1L1, PPAN, FBLN2, RPS15A, PSMC6, PARK7, SUCLG2, NOMO1, GOSR1, ABI2, NSF, RAB6A, KRT76, PEX14, EEF1D, AGO2, CALM3, KPNA2, RAP1B, TUBB3, CPSF1, TUBGCP3, VPS28, NPM1, TXLNA, VIM, RPL26, TRAP1, RPL22, GLUL, BSG, CLTC, PPA1, H2BC4, MAGED1, TUBB2A, TCP1, PRPS1, RPN1, LAMTOR5, CCT8, PRPF19, DAD1, POLR2H, APOB, HTRA2, CD2BP2, CANX, EHD1, CLTB, PSMD4, UQCRFS1, RAB14, ACLY, NDUFA13, RANGAP1, EIF4A3, TXN, ABCB10, UGGT1, SYNCRIP, TBCD, SMARCB1, SF3A1, STX5, PSPC1, COPE, AP1B1, PA2G4, HNRNPM, CLTA, ATP6V1E1, DYNC1I2, PRDX4, NELFB, FUBP1, TAGLN2, COMMD6, SLTM, CCDC27, NDUFS1, RBX1, EIF3K, COMMD10, ATP6V1B2, SLC7A5, WDR5, PUF60, SNRNP200, BLOC1S2, RPS18, THSD7A, VAPA, MRPL40, THRAP3, YWHAQ, MRPL46, DYNC1H1, CPSF2, TUBGCP2, XPNPEP1, CCDC85C, VPS35, RPL11, SAFB, VKORC1, USP29, CBX5, PGAM1, SMC1A, EIF3A, PSMD7, BAG3, UFD1, EIF6, CCT2, HSPA5, SF3B1, CSNK2A1, RBM8A, CRMP1, NDUFV1, RECQL5, CAND1, COX5B, WDR35, COL18A1, TNPO1, CALR, CPT1A, FRG1, TLN1, RNF126, HNRNPH2, FSCN1, HNRNPU, RPS17, TRA2B, SNU13, ARL8B, RPS19, ATP6V1G1, PYCR2, NOLC1, PRKCB, PCNA, ATP5ME, PRRC2A, RPL4, GYS1, TIMM50, NUP88, PRKAR1A, EIF3B, ERC1, PMPCB, ERH, SGK1, TRIM35, CORO1C, RPS13, COPA, ATP6V1H, RPL3, MAP7D2, PMS2, KPNB1, SRSF6, SSR4, DNAJA3, PLOD3, CAD, YWHAG, PLOD1, GLS, SDF2, PLAT, ATP5F1A, DPM1, EIF3F, CDC42, SDF2L1, ALYREF, CCT6A, ELOC, GARS1, VPS37A, H1-1, DDX39A, SSRP1, COPB2, ATP5F1B, SUPT16H, GLIPR2, CS, GRIA2, MAT2A, RUVBL2, NUFIP2, ABCB6, TUBA1A, VDAC1, SUMO1, RALY, CNTRL, NIPSNAP1, PDCD5, AARS1, CTSB, BANF1, BORCS7, ILF2, NDUFV2, GNB2, NDUFS4, ABCE1, POLR2E, SHF, SF3A2, CSTF2, ACTA1, AP2A2, COX6B1, DUSP3, COXFA4, HNRNPK, RPS27A, ATP1A1, CCT7, PDHB, CCT3, TUBB6, BUD31, KIF5C, FBXO31, NDUFB4, MYL12B, ARHGDIA, DHX29, SAP18, RPS12, CCDC47, COX6C, HNRNPDL, HSP90B1, MT-ATP8, WARS1, MYEF2, RPLP1, PIP4P1, DNAJB12, PSMC2, LAMTOR3, RPS5, PHLDB2, H1-4, MRPS30, ARPC4, RPL24, SF3B4, SYNE2, MIF, MARS1, TMPO, TPM3, PRDX1, PSME3, G3BP2, MAPK1, XTBD1, ASNS, UQCRC1, MCCC1, ATP5F1C, PFAS, MRPL50, P4HA2, YWHAB, SEPTIN11, SEC13, PGK1, CSTF1, RAC1, RCN1, NUP37, ARL8A, YWHAH, PRMT1, GNG8, PFKL, EIF3I, CCT4, SFPQ, DCTN1, VDAC3, MRPL48, FN1, EEF1A2, PFKM, RAB5C, MRPS26, UXS1, ACOT7, PRPF8, CALU, YWHAZ, SEL1L, ELOB, PPP1CC, EEF2, LMNB1, MCM6, ALG2, NDUFS8, H1-5, HNRNPD, RPL13, ERLEC1, DDB1, HNRNPUL1, LAMTOR1, LASP1, TOP1, MTHFD1L, PLEC, ATP5PF, SLC25A12, RBBP4, ATP2A2, ACSL4, SMARCE1, PSMC3, RPS28, NDUFS3, MICAL1, DHRS7B, BCKDHA, STOM, PFDN5, SELENOF, ABI1, CDK1, CBX3, PDIA4, PARP1, RBMXL1, VARS1, THEM6, VPS37C, ATP5MF, DNAJA1, RPN2, GNB1, CDKN2AIP, RCC1, MCM3, HSD17B12, KHDRBS1, RAB27A, PFDN1, PSMD1, CNOT9, DDX5, ACO2, CSTB, SRSF1, TNRC6B, FBXL20, CAT, RPSA, ATP2B1, CPSF7, FASN, WDR82, PC, MCM7, VPS37B, EIF4E, MRPL12, RPS14, MLF2, TMTC3, PHB2

Column: KAUP_A_2576613_SM9709.xlsx-C-Unnamed_4; KAUP_A_2576613_SM9709.xlsx-D-Unnamed_1
Genes (256): KPNB1, ACTG1, EEF1D, RPLP0, CSTF1, SLC25A4, VPS37C, RAE1, NDUFA13, TIMM50, SDHB, EEF1A1, NSF, NUP93, NDUFS7, SRSF3, MYEF2, NCLN, TUFM, CCT4, VAPA, COPB2, CALU, VARS1, PHB1, TMPO, EPRS1, TRIM28, CRIP2, NDUFS3, CCT7, KARS1, BAG3, ACSL4, CCT5, DSTN, DPYSL3, RTCB, UBA1, VAPB, DNAJB6, TOMM22, IMMT, RPL38, PSMC5, PSMC3, TRIM35, AIMP1, MCCC2, SRSF7, TUBGCP2, EIF3B, ARF5, P4HB, RPS14, ATP5PB, NUCLEOLIN, NOMO1, PDCD5, ATP5F1B, P4HA1, DNAJB11, VDAC1, CANX, RPSA, SIRT5, PFDN1, HSP90AB1, PFKL, NARS1, EEF1G, ATP5F1D, RPN1, CNBP, RPS12, NDUFAF3, IDH2, SMARCE1, RAB18, EIF4A3, RPL30, DDOST, HSP90B1, SEC61B, RPS16, NDUFA9, EFTUD2, COPA, CAPZA1, SEC13, PRDX2, RAB21, NDUFB4, RPS5, TUBB3, ETFA, DNAJA1, ACTL6A, HNRNPM, SNU13, RPS27, PRPF8, VDAC3, SNRNP40, ATP1A1, GAPDH, YME1L1, TUBB, SSR4, CBX3, NDUFS2, DHX9, SNRPD3, ECHS1, TSLIG3B, PSMD4, NDUFS1, ENO1, NUDT5, PFDN5, TUBB4B, MCM5, POLDIP2, CSNK2B, HSPA8, YWHAG, LDHA, PABPC1, VCP, TSG101, ABCE1, DCTN1, PHF5A, EIF3D, CCT8, SFXN1, RCC2, OS9, TRIM32, ATP5PD, ACLY, ATP5PO, VGF, CCT3, NUP43, HNRNPK, RAN, STIP1, ATP5F1A, CCT6A, RUVBL2, PFDN6, HSP90AA1, RPS20, SRM, AGO2, EIF3H, SLC25A12, TUBG1, ATP2A2, CCT2, RPL9, NUP37, DNAJA2, MCCC1, RPS11, RARS1, SLC25A3, FAF2, LGALS3BP, GALK1, SMC3, OGDH, EIF3F, TUBB6, PHGDH, DCAKD, TCP1, HNRNPF, UBL4A, PDHB, EIF3I, SDF2L1, COPE, DYNC1I2, ATP6V1H, PDIA6, MYL12B, SNRNP200, MCM3, SEC23B, CPSF1, RUVBL1, ATP6V1A, RACK1, HSPD1, UQCRFS1, RPN2, CALR, SNRPD1, RPL12, DNAJB12, SNRPG, ATP5ME, CFL1, PHB2, SDHA, SNRPF, TARDBP, ATP5PF, PFDN2, GNB1, DDX1, PSMD2, PCBP1, RPS3, ATP5F1C, SNRPD2, TUBB2B, TMED10, EMD, RPS10, NDUFA5, CRMP1, HSPA5, FARSA, PLOD3, PYCR2, VDAC2, RPS18, SLC25A5, ERLEC1, P4HA2, PFKP, LGALS1, EEF2, ACTB, POLR2E, YWHAZ, CAD, HNRNPU, DARS1, MAT2A, RPL11, RHOA, VBP1, RAB14, PDHA1, HNRNPL, NDUFV2, RPLP2, DNAJA3, RAB6A, ACTR2, GAA, SEL1L

Column: KAUP_A_2576613_SM9709.xlsx-E-Unnamed_1
Genes (235): RCC2, VDAC2, NDUFB4, CCT2, AGO2, ATP5F1B, CCT5, CAPZA1, ACTL6A, NUDT5, ATP5PD, NSF, PABPC1, P4HA1, RPS5, RPS12, SEC61B, VBP1, TMED10, NUCLEOLIN, NDUFA5, ATP5ME, ACTB, EMD, PCBP1, HNRNPK, RPS11, SNRNP40, MAT2A, PFDN5, DNAJB12, YWHAZ, RARS1, MCM5, TARDBP, MYEF2, TRIM28, TMPO, GNB1, CSNK2B, LDHA, SNU13, EEF1D, DNAJA2, DDOST, CBX3, SDF2L1, NUP37, RPL38, PRPF8, RHOA, HNRNPM, RUVBL2, DNAJA1, PFDN2, TSG101, TCP1, HSPD1, NDUFS2, VDAC3, ACTR2, HNRNPL, EEF2, RPS3, RPS16, PDHB, PDHA1, RPLP2, HNRNPF, TUBB6, HSP90AB1, NDUFAF3, EIF3B, SNRPD1, EPRS1, VGF, TUBGCP2, EIF3H, CCT8, RPL9, RPL12, SFXN1, PRDX2, FARSA, SNRPD2, CCT6A, SNRPD3, RPS10, HSP90B1, ATP5F1C, TRIM35, NDUFA9, ETFA, TSLIG3B, SSR4, TOMM22, RPL11, LGALS1, SLC25A4, YME1L1, VCP, DNAJA3, ATP5F1D, DDX1, SLC25A5, NUP93, ATP5PB, ARF5, CSTF1, NDUFA13, PYCR2, YWHAG, EEF1A1, RPS18, PDCD5, TIMM50, CPSF1, CNBP, SLC25A3, POLR2E, VAPA, NUP43, PLOD3, SEC13, UBL4A, HSPA5, BAG3, PFDN6, SLC25A12, EIF3I, DYNC1I2, MCM3, CAD, TUFM, NOMO1, ATP2A2, RTCB, PSMD2, PDIA6, SNRNP200, RPSA, RPN2, SMARCE1, NDUFS7, CRMP1, ATP5PF, DNAJB11, DPYSL3, COPA, RAB18, RPS14, PHB1, IMMT, STIP1, SRM, CCT7, CANX, ACLY, EFTUD2, ACTG1, EIF3D, RAN, EIF4A3, SDHA, IDH2, PFKP, ATP5F1A, ENO1, CFL1, TRIM32, SEL1L, SEC23B, TUBB4B, LGALS3BP, ERLEC1, SRSF7, CCT3, OS9, PSMC5, COPB2, DHX9, RACK1, RPL30, HNRNPU, RPLP0, RPN1, DCTN1, SRSF3, NARS1, KARS1, TUBB2B, MYL12B, HSP90AA1, FAF2, UQCRFS1, EEF1G, CALR, DCAKD, SDHB, PHB2, TUBB, DNAJB6, HSPA8, RPS27, VDAC1, GALK1, RPS20, ABCE1, AIMP1, SNRPF, RAE1, PSMC3, POLDIP2, VPS37C, NDUFS3, NCLN, ATP1A1, ATP5PO, COPE, P4HB, PFKL, GAA, RAB21, PFDN1, CCT4, GAPDH, MCCC1, MCCC2, RUVBL1, VARS1, DARS1, EIF3F, PHGDH, TUBB3, PHF5A

Column: KAUP_A_2576613_SM9709.xlsx-F-Table_S2F_Volcano_plot_showing_whole-cell_levels_of_HsAPOE3-associated_LGALS3BP_interactors
Genes (10): TUBB2B, TUFM, FAF2, P4HA1, OGDH, MYEF2, KPNB1, ATP5F1A, ATP5PF, SRM
